Paper: PMC4892108
Source: Rummagene, which extracts columns of genes from supplementary tables. Genes are given as human symbols even where the study used another organism, and not in the table's order.

Column: v1.xml-Table_1-Gene; v1.xml-Table_2A-Gene; v1.xml-Table_2B-Gene
Genes (11): INHBA, GNRH1, LHCGR, ACVR1, INHA, ACVR2A, FSHR, FSHB, INHBB, GNRHR, CGA
